Paper: PMC11438719 (part 1 of 2)
Gene lists read by software from the paper's tables and supplementary files (Rummagene). Names were converted to human gene symbols, whatever the organism studied; row order is not kept.

Column: 43032_2024_1653_MOESM1_ESM.xlsx-Sheet1-dS1A_1
Genes (62): A2M, ACTG2, ALDH1A3, ASIP, ATF3, BST2, C12orf75, C3, CADPS2, CCL2, CCN2, CD44, CD74, CD81, CKB, CNN1, COL3A1, CXCL13, DES, EMX2, FABP5, FLNA, FXYD6, G0S2, GEM, HSPA1A, ID2, IFITM1, IGF1, KCNMB1, MFAP5, MGP, MT1E, MT1X, MT2A, MYH11, MYLK, NEXN, PCSK7, PEMT, PLA2G2A, PLAAT4, PLAC9, PLN, PPP1R14A, PRPS2, PRUNE2, PTGDS, RARRES1, RASD1, RCAN1, RND3, RPRM, SDC3, SERPINF1, SFRP4, SIGIRR, SLC2A3, SRGN, TCIM, THBS1, TNC

Column: 43032_2024_1653_MOESM1_ESM.xlsx-Sheet1-dS1B_1
Genes (66): ADH1B, ANGPTL1, APOC1, APOE, ARC, ATF3, BTG2, C11orf96, CCN1, CCNL1, CES1, CKB, CNN1, CSRNP1, CXCL13, CYP4B1, DNAJB1, EGR1, FBXO32, FGF7, FOSB, GADD45B, GEM, GPNMB, HOXA10, ID2, ID3, IER2, IER3, IGF1, IL6, KLF10, KLF4, KPNA2, LMCD1, LMNA, LSP1, MAFF, MITF, MOXD1, MYC, NFKBIA, OSR2, PEMT, PIK3R1, PLA2G2A, PLAC9, PLPP3, PPP1R14A, PRPS2, PTGDS, PTN, RASD1, REV3L, RPRM, SERPINF1, SERTAD1, SLC2A8, SNAI2, SOCS3, SOD3, SPARCL1, SYNPO2, TNFAIP3, TRIB1, ZFP36L2

Column: 43032_2024_1653_MOESM1_ESM.xlsx-Sheet1-dS2_1
Genes (192): ACE, ADAMTS1, ADAMTS4, ADAMTS5, ADAMTS9, ADCY1, AKAP12, ALDH1A1, ANOS1, ANXA1, APOE, ARID5B, ARL4D, ATP6V0A1, AXL, BAMBI, BTBD3, C11orf96, C1QTNF6, CAB39L, CBLB, CCL8, CCNL2, CD55, CD59, CDKN1C, CEBPD, CFH, CHST2, CHSY1, CLDN10, CLEC2B, CLSTN1, COL15A1, COL18A1, COL1A1, COL1A2, COL4A1, COL4A2, COL6A3, CREM, CRISPLD2, CTHRC1, CTNNB1, CTSC, CTSL, CXCL8, CYP1B1, DEPP1, DIO2, DNAJB9, DST, ECE1, EDNRB, EFEMP1, EFNA5, EMILIN1, EMP1, ENPP1, F2R, F3, FBLN2, FBN1, FERMT2, FGF10, FLNA, FOSL2, FOXO1, FOXP1, FST, GADD45G, GAS1, GJA1, GLB1L2, GNG4, GPRC5B, GSN, H1-10, H2AZ1, HAND2, HERPUD1, HES4, HSPA5, HTR2B, HTRA3, ID1, ID4, IER2, IGF1R, IGF2, IGFBP2, IGFBP3, IGFBP6, INSR, IRS1, IRS2, ITGA5, ITGB8, KCNK6, KDR, KLF6, LAMA4, LAMC1, LEFTY2, LGALS9, LONRF2, LOX, LTBP1, LTBP4, MAP1B, MAP3K5, MARCKS, MCC, MCL1, MFAP4, MMP10, MMP14, MMP2, NAALAD2, NFKBIZ, NID1, NPW, OLFML2B, OMD, P2RY14, PAMR1, PAPLN, PAPPA, PAWR, PBXIP1, PDGFRB, PILRA, PLAGL1, PLAT, PLAU, PLAUR, PLEKHH2, PLIN2, PLPP1, POLR2J3, PRDM1, PRLR, PSD3, PWWP3B, RAMP3, RBBP6, RBP1, RCN3, RDH10, RGL3, RGS22, RHOB, RIN2, RNF152, RORB, RRBP1, RSPO3, RSRP1, SAT1, SCARA5, SECISBP2L, SLC16A3, SLC2A1, SLC40A1, SLC5A3, SLC7A8, SLX9, SMTN, SOX4, SPHK1, SPOCK1, SPON2, ST3GAL5, STARD5, STMN1, STRA6, TBX3, TFPI, TGFBI, TGM2, THSD7A, TIMP2, TNFAIP2, TNXB, TSKU, TUBA1A, VCAM1, VCAN, VMP1, WSB1, ZBTB20, ZNF516

Column: 43032_2024_1653_MOESM1_ESM.xlsx-Sheet1-dS3_1
Genes (171): AADAC, ABHD5, ADAMTS2, ADM, ALDOC, ANXA1, APOA1, APOC3, APOO, ATOH8, BABAM2, BNIP3, C11orf86, C1QTNF1, CAB39L, CCDC69, CCL21, CCL8, CD59, CD68, CD82, CDA, CDK2AP2, CDKN1C, CHI3L2, CHRDL1, CHST2, CITED2, CLEC2B, CLEC2D, CLU, CMC1, COX17, COX20, COX7A1, COXFA4L2, COXFA4L3, CPB1, CREG1, CRIP1, CRYAB, CRYGN, CSH1, CSRP2, CTSD, CTSL, CXCL14, DDIT4, DEPP1, DEPTOR, DHRS3, DMKN, DNAAF1, DNAJB9, DPT, ECM1, F2R, FAM89A, FERMT2, FKBP1B, FXYD5, GADD45G, GLRX, GLUL, GNG4, GPX3, H1-2, H2AC6, HAND2, HBB, HILPDA, HLX, HSBP1L1, HSD11B1, HSD17B14, HSPA2, HTR2B, IFI27, IFI6, IGFBP2, IGFBP6, IL1B, IL1R2, IL33R, IMPA2, ING1, INHA, ISG15, ITGA1, KIAA0040, KRT18, KRT23, LAYN, LGALS9, MAOA, MAOB, MAP3K5, MCEE, MEST, METTL27, MFAP4, MGLL, MGST1, MOSPD2, MRPS6, MYZAP, NDP, NOL3, NPC2, NUPR1, ODAD3, PALMD, PDLIM1, PDZK1IP1, PHYHIP, PLA2G7, PLP2, PODNL1, POLR1F, PRL, PROK1, PRR15, PRXL2A, PSORS1C1, RAB11FIP1, RAB18, RASGRP2, RBP1, RBP4, REN, RGCC, RGS2, RGS22, RGS5, RORB, RXFP1, S100A1, S100A10, S100A4, SAT1, SEC11C, SERPINB2, SERPINE1, SGK1, SH3BGRL3, SIGLEC7, SLC31A2, SLC40A1, SLX9, SMCO3, SMIM3, SMOX, SNX10, SPOCK2, SPON2, ST3GAL5, STAR, TBXA2R, THY1, TM4SF1, TMEM45A, TNFRSF12A, TNFRSF21, TREM1, TRMT44, TSC22D3, TUBA3E, UCHL1, UGDH, UPP1, VTN

Column: 43032_2024_1653_MOESM1_ESM.xlsx-Sheet1-dSsen_nk
Genes (125): AIF1, ALOX5AP, AREG, ARHGDIB, B3GNT7, BEST1, BHLHE40, BIRC3, BST2, C1QA, C1QB, C1QC, CAPG, CCL20, CCL3, CCL3L3, CCL4, CCL4L2, CCL5, CD14, CD3E, CD52, CD69, CD7, CD74, CD96, CMC1, CORO1A, COTL1, COXFA4L3, CRIP1, CSKMT, CST7, CTSS, CTSW, CXCL2, CXCL3, CXCL8, CXCR4, DDIT4, DNAJB1, DUSP2, EPSTI1, EVL, FCER1G, FCGR3A, G0S2, GMFG, GNLY, GPR183, GPSM3, GZMA, GZMB, GZMH, GZMM, HCLS1, HCST, HLA-DMA, HLA-DPA1, HLA-DPB1, HLA-DQA1, HLA-DRA, HLA-DRB1, HOPX, HSPA1A, ICAM1, IER3, IL1B, IL2RB, IL2RG, IL32, IRF8, ITGB2, ITM2A, JUND, KIFC1, KLRB1, KLRC1, KLRD1, LAPTM5, LAT, LSP1, LST1, LY96, LYZ, MYO1F, NCAM1, NCOR2, NEDD9, NKG7, NMUR1, NR4A2, PCSK7, PLCG2, PRF1, PTPRC, PTTG1, RGS1, RHOF, RNASE1, S100A10, S100A9, SELPLG, SEMA4D, SERPINA1, SGK1, SH3BGRL3, SPINK2, SPP1, SRGN, STAB1, STX11, SYNGR2, TAGAP, TNF, TNFRSF18, TUBA4A, TYROBP, UBASH3B, UCP2, UPP1, VAMP8, XCL1, XCL2, ZNF331

Column: 43032_2024_1653_MOESM4_ESM.xlsx-dNKall6orig-dNK1_1
Genes (488): ABCG1, ABHD15, ACOXL, ACP5, ACY3, ADAM17, ADAM8, ADAMTS1, AGO3, AHNAK, AK1, AKAP5, AKNA, ALG13, ALOX5AP, ANKRD11, ANKRD13D, ANKRD28, ANXA1, AOAH, APBA2, APOBEC3C, APOBEC3D, APOBR, APOC1, APOC2, APPL1, ARG2, ARHGEF1, ARL4A, ARL5B, ARL6IP1, ARRDC3, ASPH, ATAD3B, ATG2A, ATM, ATP1B1, ATP1B3, ATP8B4, ATXN7, AUTS2, B3GNT7, B4GALNT1, B4GALT1, BCL2A1, BCO2, BGLAP, BIN1, BIRC3, BSDC1, BTG1, C12orf75, C16orf54, C1QC, C1orf162, C1orf56, CASP3, CBLB, CCDC66, CCL2, CCL3, CCL3L3, CCL4L2, CCL5, CCND2, CCNH, CCNT1, CD2, CD27, CD3D, CD44, CD48, CD52, CD55, CD59, CD69, CD7, CD8A, CDC42SE1, CDHR1, CDKN1A, CDKN1B, CEBPD, CEMIP2, CENPF, CERCAM, CFD, CHD1, CHD3, CHMP1B, CHST2, CITED2, CKS1B, CLIC3, CLU, CMIP, CNOT2, CNOT6L, COTL1, COX6A2, COXFA4L3, CREBRF, CREM, CRIP1, CRTAM, CSF1, CSKMT, CTNNB1, CTSL, CTSW, CXCR4, CYBA, CYP26A1, DAPK2, DCN, DIDO1, DMKN, DNAJB1, DPF3, DRAXIN, DUSP1, DUSP2, DUSP4, DUT, EGLN3, EGR1, EIF3B, EIF5A, ELF2, EML4, ENTPD1, EPAS1, EPS8L2, ESF1, ETV3, FCRL6, FDXR, FKBP11, FLNA, FLT3LG, FN1, FOS, FOSB, FOSL2, FTL, GADD45A, GAPDH, GAPDHS, GBP1, GBP2, GBP4, GGA1, GIMAP7, GLIPR1, GNL3, GOLGA8A, GOLGB1, GOLIM4, GPR171, GPR183, GPR65, GPR82, GRK6, GRN, GSE1, GSTM2, GSTP1, GXYLT1, GYPC, GZMA, GZMH, GZMM, H1-10, H2AZ1, H2AZ2, H4C3, HAVCR2, HECTD1, HELZ2, HERC1, HERPUD1, HES6, HEXIM1, HIC1, HLA-DRB1, HLA-DRB5, HMGB2, HMGN2, HPGD, HSP90AA1, HSPA1A, HSPA1B, HSPB1, ICAM1, ICAM2, ID3, IER5, IFI44L, IFITM1, IFITM10, IFITM3, IGF2R, IGFBP1, IGFBP2, IGFBP7, IKZF3, IL16, IL27RA, IL32, INPP4A, INTS6, IRF2BP2, IRF2BPL, IRF9, ISG15, ISG20, ITGA1, ITGA4, ITGAE, ITGAX, ITGB2, ITGB7, ITM2A, ITM2C, JADE1, JUN, JUNB, KDM4B, KDM5A, KDM5B, KDM6B, KHDC4, KIR2DL1, KIR2DL3, KIR2DL4, KIR3DL1, KIR3DL2, KLF13, KLF2, KLF6, KLRB1, KLRC2, KLRD1, KLRF1, KPNA2, KRT81, KSR1, LAMA4, LAYN, LCK, LEF1, LENG8, LGALS1, LGALS3, LILRB1, LIM2, LIMD2, LPP, LTB, LUM, LYST, LYZ, MATK, MBD4, MCM3, MCM5, MCM7, MCTP2, MDM2, MED29, METRNL, METTL15, MIDEAS, MKI67, MLLT3, MLLT6, MS4A6A, MT1X, MT2A, MX1, MYADM, MYBL1, MYO1F, MYO9B, N4BP2L2, NCALD, NCOR2, NCR3, NEIL1, NFKB1, NFKBID, NINJ1, NLRC5, NOL4L, NR4A1, NR4A2, NR4A3, NUFIP2, NUMA1, OAS1, OFD1, OGT, OSM, OTULIN, OXNAD1, PABPC4, PAQR6, PBXIP1, PCLAF, PCNA, PDE4B, PDE7A, PDLIM1, PHLDA1, PHTF1, PIK3CD, PIK3IP1, PIK3R1, PIK3R6, PIM2, PIM3, PLA2G6, PLAC8, PLCH2, PLEKHF1, PLK2, PLPP1, PLSCR1, PMAIP1, POC1B, POLR2A, POLR2B, PPP1R10, PPP1R15A, PPP1R16A, PRDM1, PRF1, PRKD3, PRKX, PRMT9, PRSS57, PRXL2C, PTGDR, PTGER4, PTMS, PTP4A1, PTPRE, PTTG1, PUM2, R3HDM2, RAB37, RAB3GAP1, RALGAPA1, RAMP1, RANBP2, RASA2, RASGEF1B, RBM38, RBM5, RC3H1, REL, RGCC, RGPD5, RGS1, RGS16, RGS2, RHOB, RICTOR, RNF139, RNF149, RNF166, RNF168, RNF19A, RNF44, RNPEPL1, RPRML, RSAD2, RUNX3, S100A10, S100A13, S100A9, SAFB2, SAMD9, SATB1, SCX, SELENOM, SELENOP, SELL, SEMA4D, SERPINB9, SERPINE2, SERTAD1, SERTAD3, SLA, SLC15A4, SLC1A5, SLC2A1, SLC35E1, SLC39A10, SLC5A3, SLC7A6, SLFN12L, SLFN13, SMC4, SMG1, SMIM24, SNAP47, SNRNP200, SNRNP25, SOCS2, SOCS3, SORL1, SPINK2, SPP1, SPRY1, SPTSSB, SRGAP3, STAB1, STAT1, STAT3, STING1, STK10, STMN1, SUGP2, SYNGR1, TAGAP, TBC1D20, TC2N, TENT4B, TENT5A, TIAM1, TIMP1, TLE1, TMEM107, TMEM120B, TNF, TNFAIP3, TNFAIP8, TNFRSF18, TNFRSF4, TNFSF10, TNFSF14, TNRC6B, TNRC6C, TOPORS, TOX, TRAF5, TSC22D3, TSPAN32, TSPYL1, TSPYL2, TTC3, TUBA1A, TUBA1B, TUBA1C, TUBA4A, TUBB, TXNIP, TYMS, UBE2F, UBE2S, USP36, VPS13C, VPS37B, VSIR, WASHC4, WDFY2, WDR26, WDR74, XAF1, XCL1, XCL2, YME1L1, YPEL5, ZBP1, ZBTB38, ZBTB43, ZBTB7A, ZEB2, ZFHX3, ZFP36, ZFP36L1, ZFP36L2, ZMAT3, ZNF276, ZNF683, ZNF791

Column: 43032_2024_1653_MOESM4_ESM.xlsx-dNKall6orig-dNK2_1
Genes (468): ABHD15, ACOXL, ACY3, ADAM17, ADAM8, ADAMTS1, AHNAK, AIF1, AK1, AKNA, ALG13, ALOX5AP, ANKRD11, ANKRD13D, ANKRD49, ANXA1, APBA2, APOBEC3C, APOBR, APOC1, APOC2, APOE, APPL1, AREG, ARG2, ARHGEF1, ARL4C, ARL6IP1, ARRDC3, ASPH, ATAD2, ATAD3B, ATF3, ATG2A, ATM, ATP1B1, ATP1B3, ATXN7, AURKB, AUTS2, B3GNT7, B4GALNT1, B4GALT1, BCL2, BCO2, BIRC3, BIRC5, C12orf75, C16orf54, C1QA, C1QB, C1QC, C1orf162, C1orf56, CCDC14, CCDC66, CCL2, CCL3L3, CCL4L2, CCND2, CCNH, CCNT1, CD14, CD160, CD2, CD27, CD3D, CD44, CD48, CD59, CD7, CD74, CD83, CD8A, CDHR1, CDK1, CDKN1A, CDKN1B, CDKN3, CEBPB, CEBPD, CEMIP2, CENPF, CENPM, CFD, CHD1, CHST2, CITED2, CKS1B, CKS2, CLIC3, CLU, CNOT2, CNOT6L, COTL1, COX6A2, COXFA4L3, CREBRF, CREM, CRTAM, CSF1, CST3, CTNNB1, CTSA, CTSB, CTSL, CTSW, CXCL8, CXCR4, CYBA, CYP26A1, DAPK2, DCN, DHRS1, DHRS3, DMKN, DMTF1, DNMT1, DRAXIN, DTHD1, DUSP1, DUT, DZIP3, EGLN3, EGR1, EIF3B, EIF5A, EML4, ENTPD1, EPAS1, EPS8L2, ESF1, FAM43A, FASLG, FCGR3A, FCRL6, FDXR, FKBP11, FLNA, FLT3LG, FNBP1, FOS, FOSB, FOSL2, FOXP1, FTL, GAPDH, GAPDHS, GBP2, GGA1, GIMAP4, GLIPR1, GNG2, GOLGB1, GOLIM4, GPR183, GPR82, GRN, GSE1, GSTP1, GXYLT1, GZMA, GZMB, GZMH, GZMM, H1-10, H2AZ1, H2AZ2, H4C3, HAVCR2, HECTD1, HELLS, HELZ2, HERC1, HES6, HEXIM1, HLA-DPA1, HLA-DPB1, HLA-DQB1, HLA-DRA, HLA-DRB1, HLA-DRB5, HMGB2, HMGN2, HNRNPH1, HSPB1, ICAM1, ID2, ID3, IER5, IFI27, IFI44L, IFITM1, IFITM10, IFITM3, IFRD1, IGF2R, IGFBP1, IGFBP2, IGFBP7, IKZF3, INTS6, IRF2BPL, IRF9, ISG15, ISG20, ITGA1, ITGA4, ITGAE, ITGAM, ITGAX, ITGB2, ITM2A, ITM2C, KDM5B, KDM6B, KHDC4, KIFC1, KIR2DL4, KIR3DL2, KLF2, KLF6, KLRB1, KLRD1, KLRF1, KPNA2, KRT81, KSR1, LAMA4, LAYN, LBH, LCK, LDLR, LDLRAD4, LDLRAP1, LEF1, LENG8, LGALS3, LGMN, LILRB1, LIM2, LIMD2, LTC4S, LUM, LYST, LYZ, MAFF, MAP3K8, MAP4K5, MATK, MCM5, MCM7, MDM2, MED29, METRNL, METTL15, MIDEAS, MKI67, MLLT3, MS4A6A, MT1X, MT2A, MX1, MYADM, MYBL1, MYL9, MYO1F, MYO9B, N4BP2L2, NCOR2, NCR3, NFATC2IP, NFKB1, NFKBIA, NFKBIZ, NINJ1, NLRC5, NOL4L, NR4A1, NR4A2, NR4A3, NUCB2, NUMA1, NUSAP1, OAS1, OFD1, OSM, OTULIN, OXNAD1, PABPC4, PAQR6, PBXIP1, PCLAF, PCNA, PDE7A, PIK3CD, PIK3R1, PIK3R6, PIM2, PIM3, PLA2G6, PLAC8, PLAU, PLCH2, PLEKHF1, PLIN2, PLK2, PLPP1, PLTP, PMAIP1, POLK, POLR2B, PPFIA1, PPP1R10, PRDM1, PRDM2, PRF1, PRKD3, PRSS57, PTGDR, PTGER4, PTMS, PTPN22, PTPRE, PTTG1, PUM2, PYHIN1, R3HDM2, RAB37, RAB3GAP1, RAD21, RALGAPA1, RAMP1, RANBP2, RASGEF1B, RBM38, RC3H1, REL, RGCC, RGS1, RGS16, RGS2, RNASE1, RNF149, RNF166, RNF19A, RNF44, RNPEPL1, RORA, RPRML, RRM2, RSAD2, RUNX3, RXRA, S100A10, S100A13, S1PR4, SAFB2, SAMD9, SAT1, SATB1, SCX, SEL1L, SELENOM, SELENOP, SELL, SEMA4D, SERPINB9, SERPINE2, SH2D1A, SLC15A4, SLC2A1, SLC35E1, SLC39A10, SLC44A1, SLC5A3, SLC7A6, SLFN12L, SMC4, SMG1, SMIM24, SNAP47, SNRNP25, SOCS1, SOCS2, SOCS3, SOD2, SOX4, SPINK2, SPP1, SRGAP3, STAB1, STAT3, STING1, STK10, STMN1, SYNGR1, TACC1, TAGAP, TARS3, TC2N, TENT4B, TENT5A, TIAM1, TIGIT, TIMP1, TIMP3, TK1, TLE1, TLE4, TMEM107, TMEM120B, TNF, TNFAIP3, TNFAIP8, TNFRSF18, TNFRSF1A, TNFRSF1B, TNFRSF4, TNFSF14, TNRC6C, TOP2A, TOPORS, TOX, TPX2, TRAF5, TRIM56, TSC22D2, TSC22D3, TSPAN32, TSPYL2, TUBA1B, TUBA1C, TUBB, TUBB4B, TXNIP, TYMS, UBE2C, UBE2F, UBE2S, USP36, UTRN, VPS13C, VPS37B, VSIR, WASHC4, WDR26, WDR74, XAF1, XCL1, XCL2, YES1, ZBP1, ZBTB38, ZBTB43, ZBTB7A, ZC3H12A, ZEB2, ZFC3H1, ZFP36L2, ZMAT3, ZNF276, ZNF292, ZNF331, ZNF518A, ZNF683, ZNF791, ZWINT

Column: 43032_2024_1653_MOESM4_ESM.xlsx-dNKall6orig-dNK3_1
Genes (520): ABCB1, ABHD15, ACP5, ACY3, ADAM28, ADAM8, ADAMTS1, ADGRG1, AGO3, AHNAK, AIF1, AK1, ALG13, ALOX5AP, ANKRD12, ANKRD13D, ANXA1, AOAH, APOBEC3D, APOBR, APOC1, APOC2, APOE, APOL2, APPL1, ARHGEF1, ARID5B, ARL4A, ARL4C, ARL5B, ARL6IP1, ARRDC3, ATG2A, ATM, ATP1B1, ATP1B3, ATP8A1, ATP8B4, ATXN7, AUTS2, B3GNT7, B4GALNT1, B4GALT1, BCL2, BCL2A1, BCO2, BEX2, BGLAP, BIN1, BIRC3, BSDC1, BTG1, BTG2, C12orf75, C16orf54, C1QA, C1QB, C1QC, C1orf162, C1orf21, C1orf56, CAST, CCDC14, CCDC66, CCL3, CCL3L3, CCL4L2, CCL5, CCNH, CD14, CD160, CD2, CD27, CD3D, CD44, CD48, CD52, CD55, CD59, CD69, CD7, CD79B, CD83, CDHR1, CDKN1A, CDKN1B, CEBPB, CEBPD, CEMIP2, CHD3, CHMP1B, CHST2, CITED2, CKS1B, CKS2, CLEC2D, CLIC3, CMIP, CNOT2, CNOT6L, CORO1B, COTL1, COX6A2, COXFA4L3, CPNE7, CREBRF, CREM, CRIP1, CRTAM, CSF1, CST3, CTNNB1, CTSA, CTSL, CTSW, CXCR4, CYBA, CYP26A1, DAPK2, DCN, DENND3, DHRS3, DIDO1, DLG1, DMTF1, DNAJB1, DNMT1, DPF3, DRAXIN, DTHD1, DUSP1, DUSP2, DUSP4, DUSP6, DZIP3, EGR1, EIF3B, EIF5A, ELF2, EML4, ENTPD1, EPAS1, EPS8L2, ESF1, FAM177A1, FAM43A, FAM53C, FCGR3A, FCMR, FCRL6, FKBP11, FLT3LG, FNBP1, FOSB, FOSL2, FOXO3, FRMD4B, GADD45A, GADD45B, GADD45G, GAPDH, GBP2, GBP5, GCC2, GIMAP4, GIMAP7, GLIPR1, GNG2, GNL3, GOLIM4, GPR171, GPR183, GPR65, GPR68, GPR82, GRK6, GRN, GSE1, GSTP1, GYPC, GZMA, GZMB, GZMH, GZMK, GZMM, H1-10, H2AZ1, H4C3, HAVCR2, HECTD1, HELZ2, HERC1, HES6, HEXIM1, HIP1, HLA-DRA, HLA-DRB1, HLA-DRB5, HPGD, HSP90AA1, HSPA1B, HSPA5, HSPB1, HSPH1, ICAM1, ICAM2, ID2, ID3, IDS, IER2, IER5, IFI44L, IFITM3, IFNG, IFRD1, IGFBP1, IGFBP2, IGFBP7, IKZF3, IL16, IL27RA, INPP4A, INPP5D, INSIG1, INTS6, IRF2BP2, IRF2BPL, IRF9, IRS2, ISG15, ISG20, ISG20L2, ITGA1, ITGA4, ITGAE, ITGAM, ITGAX, ITGB2, ITGB7, ITM2A, ITM2C, JUN, JUNB, JUND, KAT6A, KDM2B, KDM5B, KDM6B, KHDC4, KIR2DL1, KIR2DL3, KIR2DL4, KIR3DL1, KLF13, KLF2, KLHL24, KLRB1, KLRC2, KLRD1, KLRF1, KRT86, KSR1, LBH, LCK, LDB2, LDLRAD4, LEF1, LENG8, LGALS1, LGALS3, LGMN, LIM2, LIMD2, LPIN1, LPIN2, LPP, LTB, LTC4S, LUM, LUZP1, LY9, LYST, LYZ, MAP4K5, MAPK13, MATK, MBD4, MCM7, MCTP2, MDM2, MECP2, MID1IP1, MIDEAS, MLLT3, MLLT6, MS4A6A, MT1X, MT2A, MX1, MX2, MYADM, MYC, MYO1F, MYO9B, N4BP2L2, NCALD, NCOR2, NCR3, NFATC2IP, NFE2L2, NFKB1, NFKBIA, NFKBID, NFKBIZ, NINJ1, NKTR, NLRP1, NOL4L, NR4A1, NR4A2, NR4A3, NUCB2, NUFIP2, NUMA1, OAS1, OFD1, OGT, OSM, OTUD5, OTULIN, OXNAD1, PABPC4, PAQR6, PBXIP1, PCLAF, PDE4B, PDE7A, PFKFB3, PHF14, PHLDA1, PHTF1, PIK3IP1, PIK3R1, PIK3R6, PIM1, PIM2, PIM3, PLA2G6, PLAC8, PLCG2, PLCH2, PLEKHF1, PLIN2, PLPP1, PLSCR1, PMAIP1, POLK, POLR2A, POLR2B, PPFIA1, PPP1R10, PPP1R15A, PRDM1, PRDM2, PREX1, PRF1, PRKAG2, PRKD3, PRKX, PRR7, PTGDR, PTGER4, PTMS, PTP4A1, PTPN22, PTTG1, PUM2, PYHIN1, RAB11FIP1, RAB37, RAB3GAP1, RAD21, RASA2, RB1CC1, RBM38, RBM5, RC3H1, REL, RGCC, RGS1, RGS16, RGS2, RHOB, RNASE1, RNF149, RNF166, RNF19A, RNF44, RNPEPL1, RORA, RUNX3, RXRA, S100A10, S100A6, S100A9, S1PR4, SAFB2, SAMD9, SATB1, SCX, SELENOP, SELL, SEMA4D, SERPINB9, SERPINE2, SERTAD1, SERTAD3, SH2D1A, SLAMF7, SLC15A4, SLC1A5, SLC2A1, SLC39A10, SLC44A1, SLC44A2, SLC5A3, SLC7A6, SLFN13, SMC4, SMG1, SNAP47, SNRNP200, SNRNP25, SOCS1, SOCS2, SORL1, SPINK2, SPOCK2, SPP1, SPTSSB, SRGAP3, STAT1, STAT3, STING1, STK10, STMN1, SYNE1, SYNGR1, TACC1, TAGAP, TARS3, TBC1D20, TBCD, TBX21, TC2N, TCF7, TENT4B, TENT5A, TGIF1, TIAM1, TIGIT, TIMP1, TIPARP, TLE1, TLE4, TMEM107, TMEM120B, TNFAIP3, TNFAIP8, TNFRSF18, TNFRSF1A, TNFRSF1B, TNFRSF4, TNFSF14, TNRC6C, TOPORS, TOX, TPM1, TRAF5, TRAT1, TRIM22, TSPAN32, TSPYL1, TSPYL2, TUBA1A, TUBA1B, TUBA1C, TUBA4A, TUBB, TXNIP, TYMS, UBE2F, UBE2S, VPS13A, VPS37B, VSIR, WDFY2, WDR26, WIPF3, XAF1, XCL1, XCL2, YES1, YPEL5, ZBTB16, ZBTB38, ZBTB43, ZBTB7A, ZC3H12A, ZEB2, ZFC3H1, ZFHX3, ZFP36, ZFP36L1, ZFP36L2, ZMAT3, ZNF276, ZNF331, ZNF518A, ZNF683

Column: 43032_2024_1653_MOESM4_ESM.xlsx-dNKall6orig-dNKp_1
Genes (646): ABCB1, ACOXL, ACP5, ACTG1, ACY3, ADAM17, ADAM8, ADAMTS1, ADCY3, ADGRE5, AGO2, AGO3, AHNAK, AIF1, AK1, AKAP5, AKNA, ALG13, ALOX5AP, ANKRD12, ANKRD13D, ANKRD27, ANKRD36, ANKRD49, ANXA1, AOAH, APBA2, APOBEC3D, APOBR, APOC1, APOC2, APOD, APOE, APOL2, APPL1, ARAP1, AREG, ARHGAP11B, ARHGAP33, ARHGEF1, ARL4A, ARL4C, ARL5B, ARL6IP1, ARMCX3, ARRDC3, ASH1L, ASPH, ASPM, ASXL2, ATAD2, ATAD3B, ATF3, ATG2A, ATM, ATP1B1, ATP1B3, ATP6V0A2, ATP8B4, ATXN7, AURKB, B3GNT7, B4GALT1, BCL2, BCL2A1, BCO2, BIN1, BIRC3, BIRC5, BOD1L1, BSDC1, BTG1, BTG2, C12orf75, C1QA, C1QB, C1QC, C1orf162, C1orf21, C21orf58, CASP3, CAST, CBFA2T2, CBLB, CCDC137, CCDC14, CCDC66, CCL2, CCL3L3, CCL4L2, CCL5, CCNB1, CCNB2, CCND2, CCNG2, CCNH, CCNT1, CD14, CD2, CD27, CD3D, CD44, CD48, CD52, CD55, CD59, CD69, CD7, CD74, CD83, CD8A, CDC20, CDC42SE1, CDHR1, CDK1, CDK10, CDKN1B, CDKN3, CEBPB, CEBPD, CEMIP2, CENPA, CENPF, CENPM, CFD, CHD1, CHD3, CHMP1B, CHST2, CITED2, CKS1B, CKS2, CLASP2, CLEC2D, CLIC3, CLNK, CLSPN, CLU, CMC1, CMIP, CNOT2, CNOT6L, CORO1B, COTL1, COXFA4L3, CREBRF, CREM, CRIP1, CRTAM, CSF1, CTNNB1, CTSA, CTSB, CTSL, CWF19L2, CXCR4, CYB5D2, DAPK2, DCN, DDIT4, DENND3, DHRS1, DHRS3, DIDO1, DLG1, DMTF1, DNAJB1, DNMT1, DPF3, DRAXIN, DTHD1, DUSP1, DUSP2, DUSP4, DUSP6, DUT, DXO, DZIP3, EEIG2, EGR1, EIF3B, EIF5A, ELF2, ELMOD2, EML4, ENOSF1, ENTPD1, EPAS1, EPS8L2, ESF1, ETV3, FAM177A1, FAM43A, FAM53C, FASLG, FCGR3A, FCRL6, FDXR, FKBP11, FLNA, FLT3LG, FNBP1, FOS, FOSB, FOSL2, FOXP1, FSD1, FTL, G0S2, GADD45A, GADD45B, GALC, GALNT6, GAPDH, GATA3, GBP1, GBP2, GBP4, GCC2, GGA1, GIMAP4, GIMAP7, GLIPR1, GNG2, GNL3, GOLGB1, GPR183, GPR34, GPR65, GPR82, GRK6, GRN, GSE1, GSTP1, GTSE1, GXYLT1, GYPC, GZMB, GZMH, GZMK, GZMM, H1-10, H1-3, H1-4, H2AC20, H2AZ1, H2AZ2, H2BC9, H4C3, HAVCR2, HECTD1, HELLS, HELZ2, HERC1, HERPUD1, HES6, HEXIM1, HIP1, HLA-DQB1, HLA-DRB5, HMGB2, HMGN2, HMMR, HNRNPH1, HPGD, HSP90AA1, HSPA1A, HSPA1B, HSPA5, HSPB1, HSPH1, ICAM1, ICE1, ID2, IDS, IER2, IER5, IFI44L, IFI6, IFRD1, IGF2R, IGFBP1, IGFBP7, IKZF3, IL16, IL27RA, IL32, INPP4A, INPP5D, INSIG1, IRF2BP2, IRF9, ISG15, ISG20, ISG20L2, ITGA1, ITGA4, ITGAE, ITGAM, ITGAX, ITGB2, ITGB5, ITGB7, ITM2A, ITM2C, JADE1, JADE2, JUN, JUNB, JUND, KAT6A, KDM5A, KDM5B, KDM6B, KHDC4, KIFC1, KIR2DL1, KIR2DL3, KIR3DL1, KIR3DL2, KLF13, KLF2, KLF4, KLF6, KLHL24, KLRB1, KLRC2, KLRD1, KLRF1, KPNA2, KRT81, KRT86, KSR1, LCK, LCOR, LDLR, LEF1, LENG8, LGALS1, LGALS3, LGMN, LILRB1, LIM2, LIMD2, LMNA, LPIN1, LPP, LRIF1, LTB, LTC4S, LUM, LYST, MAFF, MAP3K8, MAP4K5, MATK, MBD4, MCM3, MCM5, MCM7, MCTP2, MDM2, MED13, MED29, METTL15, MFGE8, MIDEAS, MKI67, MLLT3, MLLT6, MS4A6A, MSH3, MSI2, MT1X, MX1, MYADM, MYBL1, MYC, MYL9, MYLIP, MYO1F, MYO9B, N4BP2L2, NCALD, NCOR2, NCR3, NF1, NFATC2IP, NFE2L2, NFKB1, NFKBIA, NFKBID, NFKBIZ, NINJ1, NKTR, NLRC5, NOL4L, NR4A1, NR4A2, NR4A3, NSD1, NUCB2, NUDT19, NUMA1, NUPR1, NUSAP1, OAS1, OFD1, OGT, OSM, OTUD5, OTULIN, OXNAD1, P3H1, PABPC4, PAQR6, PBXIP1, PCLAF, PCNA, PCSK7, PDE4B, PDLIM1, PHLDA1, PHTF1, PIF1, PIK3IP1, PIK3R1, PIM2, PIM3, PLA2G6, PLAC8, PLCG2, PLCH2, PLEKHF1, PLIN2, PLK1, PLK2, PLPP1, PLSCR1, PLTP, POC1B, POLK, POLR2A, POLR2B, PPFIA1, PPP1R10, PPP1R15A, PRDM1, PRDM2, PRF1, PRKD3, PRKX, PRMT9, PRSS57, PRXL2C, PTGDR, PTGER4, PTMS, PTP4A1, PTPN22, PTPRE, PTTG1, PUM2, PYHIN1, R3HDM2, RAB11FIP1, RAB37, RAB3GAP1, RAD21, RALGAPA1, RANBP2, RASA2, RASGEF1B, RB1CC1, RBM38, RBM5, RC3H1, REL, RFX5, RGCC, RGS2, RHOB, RHOH, RICTOR, RNASE1, RNF139, RNF149, RNF166, RNF168, RNF19A, RNF41, RNF44, RORA, RPAP2, RPS6KA5, RRM2, RXRA, S100A10, S100A13, S100A6, S100A8, S100A9, S1PR4, SAFB2, SAMD9, SAT1, SATB1, SCX, SEL1L, SELENOP, SELL, SERPINB9, SERPINE2, SERTAD1, SERTAD3, SLA, SLC15A4, SLC2A1, SLC2A3, SLC35E1, SLC39A10, SLC5A3, SLC7A6, SLFN13, SMC4, SMG1, SMIM24, SMIM29, SNAP47, SNRNP200, SNRNP25, SOCS1, SOCS2, SOCS3, SOD2, SORL1, SOX4, SPC25, SPIDR, SPP1, SPRY1, SPTSSB, STAB1, STAT1, STAT3, STING1, STK10, STMN1, SUGP2, SYNC, SYNGR1, TACC1, TAGAP, TARS3, TBC1D20, TBC1D31, TBCD, TC2N, TCF7, TENT4B, TGS1, TIAM1, TIMP1, TIMP3, TIPARP, TK1, TLE4, TMEM107, TMEM120B, TMEM14C, TMEM181, TNF, TNFAIP8, TNFRSF18, TNFRSF1A, TNFRSF1B, TNFRSF4, TNFSF10, TNFSF14, TNRC6A, TNRC6B, TNRC6C, TOP2A, TOPORS, TOX, TPM1, TPX2, TRA2A, TRAF5, TRIM22, TRIM56, TSC22D2, TSC22D3, TSPAN32, TSPYL1, TSPYL2, TTC3, TUBA1A, TUBA1B, TUBA1C, TUBA4A, TUBB, TUBB4B, TXNIP, TYMS, UBE2C, UBE2S, UBR1, USP36, UTRN, VPS13A, VPS13C, VPS37B, VSIR, WASHC4, WDR26, WDR74, XAF1, XCL1, YME1L1, YPEL5, ZBP1, ZBTB10, ZBTB25, ZBTB38, ZBTB43, ZBTB7A, ZC3H12A, ZEB2, ZFC3H1, ZFHX3, ZFP36, ZFP36L2, ZMAT3, ZMYM2, ZNF274, ZNF276, ZNF292, ZNF331, ZNF518A, ZNF600, ZNF683, ZNF791, ZNF83, ZNHIT6, ZWINT

Column: 43032_2024_1653_MOESM4_ESM.xlsx-dNKall6orig-dNK_MAF_1
Genes (533): ABCB1, ACP5, ACY3, ADAM17, ADAM8, ADAMTS1, AGO2, AGO3, AHNAK, AIF1, AK1, AKAP5, ALG13, ANKRD28, AOAH, APOBEC3D, APOBR, APOC1, APOC2, APOE, APPL1, ARAP1, AREG, ARG2, ARL4A, ARL4C, ARL5B, ARMCX3, ARRDC3, ASPH, ATF3, ATG2A, ATM, ATP1B1, ATP6V0A2, ATP8A1, ATP8B4, ATXN7, AUTS2, B3GNT7, B4GALT1, BASP1, BCL2, BCL2A1, BCO2, BGLAP, BIN1, BIRC3, BNIP3, BOD1L1, BSDC1, BTG1, C12orf75, C16orf54, C1QA, C1QB, C1QC, CASP3, CBLB, CCDC137, CCDC14, CCDC66, CCL2, CCL3L3, CCL4L2, CCL5, CCNH, CCNT1, CD14, CD2, CD44, CD48, CD52, CD55, CD59, CD69, CD7, CD74, CD83, CD93, CDHR1, CDKN1A, CDKN1B, CEBPB, CEBPD, CEMIP2, CERCAM, CFD, CHD1, CKS1B, CKS2, CLASP2, CLEC2D, CLNK, CMC1, CMIP, CNOT2, CNOT6L, COLEC12, COX6A2, CREBRF, CRIP1, CRTAM, CSF1, CSKMT, CST3, CTSA, CTSB, CTSL, CTSW, CWF19L2, CXCL8, CYBA, CYP26A1, DCN, DDIT4, DENND4B, DHRS1, DHRS3, DIDO1, DLG1, DMTF1, DNAJB1, DNAJB14, DPF3, DRAXIN, DTHD1, DUSP1, DUSP2, DUSP4, DUSP6, DUT, DZIP3, EGLN3, EGR1, ELF2, EOMES, EPHX1, EPS8L2, ESF1, ETV3, F13A1, FAM177A1, FAM43A, FAM53C, FASLG, FBRS, FCGBP, FCGR1A, FCGR2A, FCGR3A, FCRL6, FN1, FOSB, FOXO3, FRMD4B, FTL, G0S2, GADD45B, GADD45G, GALC, GATA3, GBP1, GBP2, GBP4, GCC2, GIMAP4, GIMAP7, GLIPR1, GNG2, GNL3, GOLGA8A, GOLGB1, GON4L, GPNMB, GPR183, GPR34, GPR65, GPR82, GRK6, GRN, GSE1, GXYLT1, GYPC, GZMB, GZMH, GZMK, GZMM, H1-10, H1-2, H4C3, HAMP, HECTD1, HELLS, HELZ2, HERC1, HES1, HES6, HEXIM1, HIC1, HIP1, HLA-DPA1, HLA-DPB1, HLA-DQB1, HLA-DRA, HLA-DRB1, HLA-DRB5, HMGB2, HPGD, HSPA1A, HSPA1B, HSPA5, HSPA6, HSPB1, HSPH1, IER5, IFI27, IFI30, IFI44L, IFI6, IFIT1, IFIT3, IFITM1, IFITM3, IGF1, IGFBP1, IGFBP2, IGFBP4, IGFBP7, IGSF6, IKZF3, IL16, IL27RA, IL32, INPP4A, INSIG1, INTS6, IRF2BP2, IRF9, IRS2, ISG15, ISG20, ISG20L2, ITGA1, ITGA4, ITGAE, ITGB5, ITGB7, ITM2A, ITM2C, JADE1, JUN, JUND, KCTD12, KDM5A, KDM5B, KDM6B, KHDC4, KIF1B, KIR2DL3, KIR3DL1, KLF13, KLF2, KLF4, KLF6, KLHL24, KLRB1, KLRC2, KLRD1, KLRF1, KPNA2, KRT81, KRT86, KSR1, LAYN, LCK, LDLR, LDLRAD4, LEF1, LENG8, LGALS3BP, LGMN, LILRB1, LIM2, LIMD2, LMNA, LPAR6, LTB, LTC4S, LUM, LY96, LYST, MAF, MAFB, MAFF, MAP4K5, MARCKS, MATK, MCM3, MCM5, MCM7, MCTP2, MDM2, MECP2, MED13, MED29, MEF2C, METRNL, METTL15, MKI67, MLLT6, MNDA, MS4A4A, MS4A6A, MS4A7, MSI2, MSR1, MT1X, MT2A, MX2, MYADM, MYBL1, MYLIP, NCALD, NCR3, NFATC2IP, NFKB1, NFKBID, NFKBIZ, NINJ1, NLRC5, NOL4L, NSD1, NUCB2, NUMA1, NUPR1, OAS1, OFD1, OSM, OTUD5, OXNAD1, PAQR6, PBXIP1, PCLAF, PCNA, PCSK7, PDE4B, PDE7A, PDLIM1, PHACTR1, PHF14, PHLDA1, PHLDA2, PHTF1, PIK3CD, PIK3IP1, PIK3R1, PIK3R6, PIM1, PIM2, PIM3, PLA2G6, PLAU, PLCG2, PLCH2, PLEKHF1, PLIN2, PLK2, PLSCR1, PLTP, POC1B, POLR2A, POU2F2, PPFIA1, PPP1R10, PPP1R16A, PRDM1, PREX1, PRF1, PRKD3, PRMT9, PRXL2C, PTAFR, PTCH2, PTGDR, PTMS, PTP4A1, PTPRJ, PTTG1, PYHIN1, RAB11FIP1, RAB37, RAB3GAP1, RAD21, RAMP1, RASA2, RASGEF1B, RBM38, RBM5, RBP1, RGCC, RGPD5, RGS16, RGS2, RHOB, RHOH, RNASE1, RNF139, RNF166, RNF19A, RNF44, RNPEPL1, RORA, RUNX3, RXRA, S100A10, S100A8, S100A9, S1PR4, SAFB2, SAMD9, SAT1, SATB1, SCX, SELENOP, SELL, SERPINA1, SERPINB9, SERPINE2, SERPING1, SERTAD1, SERTAD3, SLA, SLC15A4, SLC1A5, SLC25A37, SLC2A1, SLC35E1, SLC38A2, SLC40A1, SLC44A1, SLC5A3, SLC7A6, SLFN12L, SMC4, SMIM29, SNAP47, SNRNP200, SNRNP25, SOCS1, SOCS2, SOCS3, SOD2, SOX4, SPP1, SPRY1, SPTSSB, STAB1, STAT1, STING1, STK10, STMN1, TAF1, TAGAP, TARS3, TBC1D20, TC2N, TCEAL4, TCF4, TCF7, TENT4B, TENT5A, TIAM1, TIMP1, TIMP3, TIPARP, TLE4, TMEM107, TMEM120B, TNF, TNFRSF1A, TNFRSF1B, TNFRSF4, TNFSF10, TNFSF14, TNRC6A, TNRC6B, TNRC6C, TOPORS, TOX, TPM1, TRIM22, TRIM56, TSC22D2, TSC22D3, TSPAN3, TSPAN32, TSPAN33, TSPYL1, TTYH3, TUBA1C, TUBA4A, TUBB, TUBB4B, TYMS, UBE2F, UBE2S, UTRN, VMO1, VPS37B, VSIG4, WASHC4, WDFY2, WDR26, WDR74, XCL1, XCL2, YPEL5, ZBP1, ZBTB38, ZBTB43, ZC3H12A, ZC3HAV1, ZEB2, ZFP36, ZFP36L1, ZFP36L2, ZMAT3, ZMYM2, ZNF276, ZNF331, ZNF518A, ZNF791

Column: 43032_2024_1653_MOESM4_ESM.xlsx-dNKall6orig-NRF2F2_1
Genes (551): ABCB1, ACTA2, ACY3, ADAM17, ADAM8, ADAMTS1, ADGRE5, AGO3, AHNAK, AIF1, AK1, AKAP5, AKNA, ALG13, ALOX5AP, ANKRD11, ANKRD12, ANKRD13D, ANKRD28, ANKRD49, AOAH, APBA2, APOBEC3D, APOBR, APOC1, APOC2, APOD, APOE, APOL2, APPL1, AREG, ARID5B, ARL4A, ARL4C, ARL6IP1, ARMCX3, ASH1L, ASPH, ATF3, ATG2A, ATM, ATP1B1, ATP8B4, ATXN7, AUTS2, B3GNT7, B4GALT1, BASP1, BCL2, BCL2A1, BCO2, BGLAP, BIN1, BIRC3, BNIP3, BSDC1, BTG1, BTG2, C11orf96, C12orf75, C16orf54, C1QA, C1QB, C1QC, C1R, C1S, C1orf56, CALD1, CASP3, CBLB, CCDC14, CCDC66, CCL2, CCL3, CCL3L3, CCL4L2, CCL5, CCN1, CCN2, CCND2, CCNH, CCNT1, CD14, CD27, CD3D, CD44, CD48, CD55, CD59, CD69, CD74, CD83, CD9, CDC42SE1, CDHR1, CEBPB, CEMIP2, CFD, CHD1, CHD4, CHMP1B, CHST2, CITED2, CKS1B, CLIC3, CLNK, CLU, CMIP, CNOT2, CNOT6L, COL1A1, COL6A1, COL6A2, COTL1, CPXM1, CREBRF, CRIP1, CRTAM, CRYAB, CSKMT, CST3, CTNNB1, CTSB, CTSL, CWF19L2, CXCL8, CXCR4, CYBA, CYP26A1, DCN, DDIT4, DENND3, DEPP1, DHRS3, DIDO1, DKK1, DLG1, DNAJB1, DNAJB14, DNMT1, DPF3, DRAXIN, DTHD1, DUSP1, DUSP2, DUSP4, DUSP6, DUT, DZIP3, EIF3B, EIF5A, ELF2, EML4, ENTPD1, EPS8L2, ESF1, FAM43A, FAM53C, FASLG, FBLN1, FCRL6, FLT3LG, FN1, FNBP1, FOS, FOSB, FOSL2, FOXP1, FTL, GADD45B, GADD45G, GAPDH, GATA3, GBP1, GBP4, GCC2, GGA1, GIMAP4, GIMAP7, GNL3, GOLGB1, GOLIM4, GON4L, GPR183, GPR34, GPR65, GRK6, GSE1, GYPC, GZMH, GZMK, H1-10, H1-2, H2AC6, H2AZ1, H2AZ2, H4C3, HAVCR2, HECTD1, HELZ2, HERC1, HES6, HEXIM1, HIP1, HLA-DPA1, HLA-DPB1, HLA-DQB1, HLA-DRA, HLA-DRB1, HLA-DRB5, HMGB2, HMGN2, HSPA1A, HSPB1, HSPH1, ICAM1, ICAM2, ID2, ID3, IER2, IER5, IFI27, IFI44L, IFI6, IFITM3, IFRD1, IGF2, IGFBP1, IGFBP2, IGFBP3, IGFBP4, IGFBP5, IGFBP6, IGFBP7, IKZF3, IL16, IL27RA, IL32, INPP4A, INPP5D, INTS6, IRF2BP2, IRF2BPL, IRF9, ISG15, ISG20, ISG20L2, ITGA1, ITGA4, ITGAM, ITGAX, ITGB7, ITM2C, JADE1, JUND, KDM5A, KDM5B, KDM6B, KHDC4, KLF13, KLF2, KLF4, KLF6, KLHL24, KLRC2, KLRF1, KPNA2, KSR1, LCK, LDLR, LDLRAD4, LDLRAP1, LEF1, LENG8, LGALS3, LGALS3BP, LGMN, LMNA, LPIN1, LPP, LTB, LTC4S, LUM, LYST, LYZ, MAFF, MAP4K5, MARCKS, MBD4, MCM3, MCM5, MCM7, MCTP2, MDK, MDM2, MDM4, MECP2, MED29, METRNL, METTL15, MFGE8, MGP, MIDEAS, MLLT6, MT1X, MT2A, MX1, MYADM, MYBL1, MYC, MYL9, MYLIP, MYO1F, MYO9B, N4BP2L2, NCR3, NFATC2IP, NFE2L2, NFKB1, NFKBID, NFKBIZ, NINJ1, NKTR, NLRC5, NOL4L, NR4A1, NR4A3, NSD1, NUFIP2, NUMA1, NUPR1, OAS1, OFD1, OGT, OSM, OSR2, OTUD5, OXNAD1, P3H1, PABPC4, PAQR6, PBXIP1, PCLAF, PCNA, PCOLCE, PCSK7, PDE4B, PDE7A, PDLIM1, PHF14, PHIP, PHLDA1, PHTF1, PIK3CD, PIK3IP1, PIK3R1, PIK3R6, PIM2, PIM3, PLAC8, PLCG2, PLCH2, PLEKHF1, PLIN2, PLK2, PLPP1, PLSCR1, PMAIP1, POC1B, POLR2A, POLR2B, PPFIA1, PPP1R10, PPP1R15A, PRDM1, PRDM2, PRKD3, PRKX, PRMT9, PRSS23, PRXL2C, PTGDS, PTGER4, PTMS, PTP4A1, PTPN22, PTPRE, PTTG1, PUM2, RAB11FIP1, RAB37, RAB3GAP1, RAD21, RALGAPA1, RAMP1, RANBP2, RASA2, RB1CC1, RBM38, RBM5, RBP1, REL, RGCC, RGS16, RGS2, RNASE1, RNF139, RNF149, RNF166, RNF168, RNF19A, RNF44, RNPEPL1, RORA, RUNX3, RXRA, S100A10, S100A13, S100A6, S100A9, S1PR4, SAFB2, SAMD9, SATB1, SCX, SEL1L, SELENOM, SELENOP, SELL, SEMA4D, SERPINB9, SERPINE2, SERPINF1, SERPING1, SERPINH1, SERTAD1, SERTAD3, SLA, SLC15A4, SLC2A1, SLC2A3, SLC35E1, SLC38A2, SLC39A10, SLC5A3, SLC7A6, SLFN12L, SLFN13, SMC4, SMG1, SMIM29, SNAP47, SNRNP200, SNRNP25, SOCS1, SOCS2, SOCS3, SOD2, SORL1, SOX4, SPARCL1, SPINK2, SPON2, SPP1, SPRY1, SRGAP3, STAT3, STING1, STK10, STMN1, TACC1, TAGAP, TAGLN, TBC1D20, TBCD, TCEAL4, TCF4, TCF7, TENT4B, TENT5A, TGM2, TIAM1, TIMP1, TIMP3, TLE1, TLE4, TMEM107, TMEM120B, TMEM45A, TNF, TNFAIP3, TNFAIP8, TNFRSF1A, TNFRSF1B, TNFSF14, TNRC6B, TNRC6C, TOX, TPM1, TPM2, TRA2A, TRIM22, TRIM56, TSC22D3, TSPAN3, TSPAN32, TSPYL1, TSPYL2, TTC3, TUBA1A, TUBA1B, TUBA1C, TUBA4A, TUBB, TUBB4B, TYMS, UBE2F, UBE2S, ULK4, UTRN, VCAN, VPS13C, VSIR, WASHC4, WDFY2, WDR26, WDR74, WSB1, XCL1, XCL2, YME1L1, YPEL5, ZBP1, ZBTB43, ZBTB7A, ZC3H12A, ZC3HAV1, ZEB2, ZFC3H1, ZFHX3, ZFP36, ZFP36L1, ZFP36L2, ZMAT3, ZMYM2, ZNF292, ZNF331, ZNF518A, ZNF683, ZNF791, ZNF83
